Paper: PMC5864896
Gene lists read by software from the paper's tables and supplementary files (Rummagene). Names were converted to human gene symbols, whatever the organism studied; row order is not kept.

Column: fmicb-09-00458.nxml--Strain_designation_1; fmicb-09-00458.nxml--Clinical_strains
Caption: Table **3**  Antibacterial activity of GSH-Ag NPs against Campylobacter strains determined using microtiter drop plate methodC1C2C3C4C5C6C7C8C9C10C11C12C13C14C15C16C17C18C19C20
Genes (11): BBS9 C12orf57 C2 C3 C4A C5 C6 C7 C9 PLAC8 SUPT20H
